Paper: PMC11258487 (part 1 of 2)
Source: Rummagene, which extracts columns of genes from supplementary tables. Genes are given as human symbols even where the study used another organism, and not in the table's order.

Column: ACEL-23-e14171.nxml-TABLE_1-Outcome
Genes (16): ECM1, USP8, POGLUT3, PSMB4, PLXNA1, MST1, SERPINF1, GMPR2, CFI, EFEMP1, MAX, ISLR2, ALDH2, LCT, TYRO3, POLI

Column: ACEL-23-e14171-s002.xlsx-eTable_3-eTable_3_CIS-pQTLs_Identified_within_the_DECODE_Cohort; ACEL-23-e14171-s002.xlsx-eTable_3-Unnamed_14
Genes (1549): EPHA4, AKR1B1, CHGA, IL33R, GCA, SPON1, HSPA13, ADI1, QPCTL, HSPE1, PDHX, TFPI2, LCP1, ICAM5, CCL23, UGT1A6, ATXN3, S100A14, GPCPD1, SVEP1, MXRA7, TNFRSF1A, CD8A, SLITRK5, CLEC1B, AMY2A, KRT20, HBQ1, PDE5A, FTCD, SGK3, TPST2, FER, CA6, SNX8, RTN4IP1, OLFM2, PIP, GSTM3, FJX1, KLK14, KIR2DL3, CRELD1, FCRL6, NME2, H6PD, MAX, PRSS27, UCMA, IRAK4, UBE2F, ETFA, CCL11, HRG, PNLIP, APLP1, CXCL12, SNX1, DNAJC10, CTSB, EFNB2, EFEMP1, PDCD5, LARGE1, CCL5, GSTP1, DTD1, ELMO1, PKP2, GAA, CXCL1, HDGF, NECTIN4, APOC1, HSP90B1, A4GNT, CXCL16, CASS4, CD209, ADAMTSL1, GGPS1, GPX7, ADH5, IL27RA, ICOSLG, ABLIM3, SCARF1, PMM2, SIGLEC5, ARF4, GZMK, GRB10, LDLRAP1, MX1, CLSTN1, PF4V1, CA13, CNTN5, FBLN1, ADA2, MMP19, LANCL1, MANBA, PENK, ITPKA, HS6ST1, ARHGAP45, SFTPB, SDSL, IDUA, CLIC5, KIR2DL4, SHH, AKR7A3, CD59, DBNL, EPHB1, SOD3, MATN3, FCGR3A, DKK3, INHBB, ACP1, CD200, IFI16, HNRNPAB, CDHR5, RTP4, DBI, CD72, DNAJB12, PLXNB2, RCAN1, ARHGAP25, SPINK9, TXNL4B, HBZ, GDF15, MAD1L1, GLO1, OLFML3, SERPINA1, MPPED2, KLC1, PCSK1, CROT, TAPBPL, SERPINB8, FAHD1, CCL3L1, EVA1C, GPC5, SELL, RNPEP, SELE, ZFAND1, ALPG, SIGLEC7, BIN1, TMEM132B, LEAP2, GFUS, IL1RAP, NADK, PROC, POFUT1, CNTN4, MAPRE1, IL17RD, ASL, LILRB3, FH, MST1, A4GALT, ENTPD5, LIPN, MARK3, C1orf56, WFIKKN2, RCN1, PTPRS, FAM177A1, ARG1, HHIP, GNPTG, ENO3, PEAR1, PRTN3, RSPO1, PDCD6, CD36, ST6GALNAC6, PPCS, ALDOC, ANKRD27, UNC5D, HGFAC, PILRA, S100A2, STAT1, NDE1, ACYP2, WFDC1, DPEP1, IGLL1, NPL, CNDP1, ITGA2, RIPK2, FN1, ITIH2, SIRPB1, SECTM1, CPB2, MFAP4, FGL1, DSG2, LILRA6, ANXA1, CPN2, LRP10, MMP9, GZMB, PDLIM1, DECR2, PLCG2, SDF2, ASAH2, OSMR, ARSA, SMAP1, KLKB1, XCL2, LILRB5, CNTFR, AKR1A1, PSAT1, VASN, GLRX3, ADAM23, SHBG, SLITRK6, NRP2, RETN, THYN1, SCUBE3, ACVRL1, STUB1, CST6, AKR1C4, PATE4, MGAT4B, IHH, ADSS1, ABO, PPP1R14A, COL2A1, LGALS9, FKBP4, HDHD2, TNFAIP6, OXT, NT5C3B, ALCAM, CCL7, CPLX1, NTS, F13B, OGN, LRP12, CDON, FAM234B, CLSTN2, CMPK1, FOXO3, MTHFSD, MMP13, CETN3, SLAMF6, TNFRSF17, ALKBH3, HTATIP2, TMEM190, ALB, ANXA7, DARS1, COL9A1, SERPINE2, UST, FAM171A1, BTC, C3, IVD, LGALS8, TIMP3, SPATA20, MIA, CD300A, AIF1L, ERAP1, CCNH, APOB, CADM3, CFHR1, MMP8, LGALS2, ITPA, SAA2, RFK, ACTN1, NUDT5, CD300C, CHST11, EPB41, B3GALT6, DTYMK, PDCD1LG2, DCTD, CST1, AMY1A, REG1A, CD55, ERAP2, SERPINB5, BDH2, FLRT3, FIS1, UROS, PGLYRP1, BPHL, MASP1, CPXM1, BST1, CFI, KLK13, FCMR, SERPINB13, MFAP2, CPLX2, GM2A, FAM151A, CPM, GLIPR2, SERPINA4, GSR, CHI3L1, DOK2, BID, IDI1, MTHFS, PSME2, ADH7, MAN1A2, IFNAR1, PCYOX1, LMAN2L, ENPEP, DSC2, NSF, SNPH, B4GALT6, SCARF2, NT5C2, SERPINA9, PTPRU, NID2, CD4, CRADD, CBR3, ARFIP1, CYB5A, MAPKAPK2, TIE1, STAMBPL1, PLCG1, IL22RA2, PTGES2, FSTL1, TBCB, EGFR, PGLYRP3, CX3CL1, SERPIND1, PTGFRN, FCGR3B, ALDH3A1, BCAM, TCL1A, CBLN1, TAGLN, FGFR3, NELL1, B4GALT2, ITIH5, CPNE1, SMOC2, DAPK2, CTRB1, PLA2R1, CXCL6, IL1R2, TCN2, CBLN4, PPA2, STARD5, APOC3, NME4, NPTX2, LOXL3, RNASE4, POR, IGLON5, NLGN1, CCL4L1, IFNLR1, MAPK3, SPOCK2, GSTM1, SDF2L1, CXCL5, TAX1BP3, LAP3, C4BPA, THSD1, IL11RA, CLINT1, SRI, FGFBP1, EGF, PSG7, TLL1, FGFBP3, TAC1, PNLIPRP1, ADH1A, FBP2, IL6ST, GP5, KYNU, MSMP, MGAT2, RTN4R, LUM, NMB, MGP, PLXNA1, CAPN2, APOL3, FKBP14, SIAE, LRRC15, KLK10, KLB, NT5E, GHRL, HS6ST3, RBP7, IL18BP, TEK, KREMEN1, SYK, SCGB3A1, KRT5, HPCAL1, PLA2G2A, MATN4, KNG1, MFGE8, NUDT12, RGMB, GXYLT1, BPIFB1, FCRL1, LRP8, SNUPN, CTSH, STX7, PDGFRB, MYBPC1, CREB3L4, IGSF8, TCEA2, TAFA5, IGFBP1, NT5DC3, EGFLAM, SFRP1, CPQ, TRIP10, MBL2, LILRA4, PLXNC1, NCAM2, COL6A1, SEMA7A, REN, IL15RA, ARRB1, LRRC4B, IFIT3, F2, RBP1, NCR1, MAPK12, POSTN, BMPER, CBR1, PLD3, GALNT13, HYAL1, LEP, VOPP1, VWC2, SIGLEC9, COLGALT1, IBSP, KPNA6, DUT, RET, PDGFRA, DTD2, PLA2G7, MAPK8, S100A6, COMP, B3GNT8, LY75, NPNT, THBS2, SLITRK3, ASIP, DLK1, RBP4, TMEM9, SMOC1, BPIFA2, PSMB1, C8G, GRAP2, REG1B, YARS1, IL1R1, DPY30, CASP3, DEFB104A, PSG3, PHPT1, ADM2, CD5L, CRHBP, DHX58, HAMP, CD200R1, TES, ALDH3B1, CSF2RB, TREM1, OAF, NTM, SLAMF7, CRABP2, PRSS3, C1orf198, RELT, RNASE6, LGALS3BP, ENO2, CDCP1, LAYN, ANGPTL3, EPHA5, RPE, MMP1, CFHR4, ITIH3, SPINT2, TALDO1, CD58, LY9, AMY2B, ADAMTS15, XPNPEP1, CFHR2, NNMT, CDNF, GSTT2B, VNN2, WFDC2, ARSB, HAVCR2, PTHLH, CD7, GLRX2, MXRA8, TNFSF12, ULK3, SCARA5, SRL, MMP12, ADAMTS5, DNAJB9, FKBP2, ENO1, CRYGD, CREG1, DEFB1, ENPP2, ANXA4, CRIPTO, NAGPA, ENTPD6, PLEKHA1, MAGI2, GNLY, PLAU, NIT2, TLR1, KRT1, LTBP4, CCM2, SPINK4, MAN1C1, WARS1, LCT, PPP1R1A, ARHGEF25, CCL28, ALDOA, PCSK7, NEO1, CHKB, PLA2G12B, IL12B, WFIKKN1, NBL1, CD33, FAM3B, RAD1, LIFR, CPOX, RNASE2, CRAT, ADAMTS13, HSD17B14, RNASET2, TEC, APOE, SRGN, TNR, XRCC4, AHSG, ALDOB, RAD23B, HOMER2, FLT4, SEMA4A, ANGPTL4, IGFBP2, GAS1, TNFRSF21, ANXA2, MDK, BMP10, PCNP, TNFAIP8, S100A12, UBASH3B, TNFSF8, BMP7, LRPAP1, CCL25, LDHA, KLRB1, FRZB, SMAD1, APOBEC3G, JAG1, ISG15, HAPLN1, CPA4, RAB6B, GSS, XXYLT1, IGF1R, CTSS, TACO1, APOA5, ASPN, SERPINE1, FAH, DKK1, BCAN, GRAP, EPHA10, TREML2, KYAT3, PLEK, COL10A1, HEXIM1, ALAD, FCRL3, CD68, IL16, PLEKHA7, ACADM, NTN1, DLL1, S100A4, NTRK3, ALDH2, EFNA4, NOTCH1, EMILIN3, ACE, PCBD2, CRP, APOF, DNER, ECH1, TLR3, CYRIB, CCL18, TBC1D5, RRAS2, GRAMD1C, C1QL1, DDX19A, SULT1A3, DPP7, NT5C3A, TGM3, SARS2, ANGPT2, ENG, SIRPA, RRM1, CCL3, CD48, FGR, CHRDL2, IRF3, SPOCK3, CCDC134, FMOD, CINP, SEZ6L, HEBP1, ERO1B, IDH1, CA1, KIR2DL2, PMVK, THBS4, IL2RB, CARD19, RAB31, LGALS3, PPIC, PECR, DNAJB6, PNP, PRDX1, B3GNT2, DNAJB14, GCKR, VIM, CST4, SELPLG, RIGI, LILRA2, STAT6, NUDT1, GP6, CRISP2, CHST12, SERPINF2, ACAP2, CSRP1, B4GALT7, CNRIP1, PCBD1, PLOD3, TNFRSF1B, CD109, AMIGO2, HAGH, ASPH, NTF3, APOA4, GALP, AP2A2, ERBB3, CTSV, NOTUM, MCEMP1, SIGLEC14, CRNN, MYZAP, FGG, KIAA1549L, PTK7, KL, CRTAM, CTRB2, CCN5, HTN3, IL18R1, CBL, TPI1, PGP, PCDH10, GNMT, LPO, IGFBP7, INSL5, ENPP7, IL17RA, LSAMP, AKR1C3, PGM1, KLK3, NT5M, GHR, BCAT2, VTN, LYVE1, RNASE3, RAB1A, NQO2, NRP1, GMPR, ASF1A, SMPDL3A, FTL, FAS, PTPN7, AFM, TAGLN2, CRTAC1, ACADSB, CYTL1, ECI1, KCNAB2, CSF1R, FCRL4, MMP7, FUT3, KIR3DS1, SEMA5A, IGSF3, TMPO, GSTO1, UNC5B, TREM2, IL10RB, STIM1, MUC16, ROBO1, ACP6, DCTPP1, PPIL1, COL6A3, KIR2DS2, LAMC2, PDGFD, ZG16, ECHS1, PSMD9, CST3, RARRES1, CHAD, ACAT2, GCLM, UNC5C, GRN, MSMB, NMT2, HK2, SFRP4, FBLN5, CTSZ, HDGFL3, GSTM4, MDGA2, GALNT10, COL1A1, ESD, LRP11, POFUT3, CDKN1B, APOH, ACP5, FETUB, SH3BGRL2, IGF2R, GREM1, CD160, CRYZ, UBXN2B, SPINK2, IL6R, TPST1, DNPH1, DPEP2, MVD, ITLN1, CHMP2A, HIBCH, EPHB2, TIRAP, VWA2, MINPP1, EFNA3, NEK7, RSPO3, LILRB1, TNFRSF19, NAAA, CHIT1, INPP5B, RIDA, NPPB, CCL21, NCAM1, ASRGL1, F7, LEPR, FGF23, CRKL, GNGT2, IGFALS, CHST9, TP53I3, IRAG1, F11, GSTA1, VEGFA, SMPD1, C1QC, TNFAIP3, CHI3L2, TGM2, SAA4, UGDH, DYNLL2, HEXIM2, MPG, FABP1, S100A7, KLK11, SNAP29, F5, FHIT, RECQL, PRSS8, MANF, GLRX, DCLK1, CLEC12A, NTRK2, PLOD2, ENPP6, PPID, PKDCC, DEFB4A, GFRAL, KLK8, PRXL2A, SERPINH1, TSG101, NFASC, GC, PREP, CRLF1, CSGALNACT2, PSAPL1, QSOX2, PRSS1, MSR1, PRG3, NTNG1, TFF3, LGALSL, SRA1, ATRN, MET, ANG, CLN5, STX4, FBP1, USP15, TNFSF15, BLVRA, CD177, NUCB1, SIGLEC12, LGALS4, SORCS1, SERPINB1, MTHFD2, SHANK3, LZIC, SLITRK1, PSMB4, DLL4, THG1L, BAG1, NPW, CLEC11A, RSPO4, TNC, SCG3, BOC, TFPI, VSIR, COL6A2, ATF6, USP8, FUT8, EFNA5, MYOM2, TF, BTNL9, CST7, CNTN2, FCGR2B, PGLS, CA11, GLCE, GGH, INSR, PIGR, IL1RN, TNFSF14, PLTP, CNTNAP2, SPINK6, IGFLR1, DLD, GFRA2, TMEM106A, CAPG, TMEM132D, GATM, PGLYRP2, FOLR2, LGR4, METAP1, ADAMTSL2, LINGO1, MAN2B2, CAMP, PCSK9, CCDC80, FAM20B, TGM4, LTF, NANS, SCO2, MATN2, CTSD, APLP2, BTD, EGLN1, MYDGF, LHB, UROD, SPINT3, TYRO3, CST5, TGFBI, LAG3, RPL12, DDX19B, ADH6, DLK2, EDAR, NPTX1, MPO, TIMP4, SERPINA5, UPP1, ADH1B, ENGASE, PTGR1, TNFRSF11B, LEFTY2, ICAM4, CNPY3, ARB2A, COCH, NHEJ1, CFD, LRP4, WFDC5, SELP, CLMP, FLT1, EBI3, ROR2, MIF, MRC2, PTEN, TPP1, LILRA3, SERPINA11, FCRLB, ACAN, TTL, NDRG3, AGT, CA10, ITIH1, SLPI, TBCE, PTPN9, LILRB2, ENPP5, AOC2, DPT, DDT, GAS6, SERPINA3, SHMT1, GKN2, CD93, NRCAM, COLEC12, PCDH9, METTL24, FABP2, CLPS, FAM20A, BDNF, TRIM3, ANGPT1, SEMA3E, LGMN, S100A16, CR1, PLAT, FCER2, PRSS2, PLAUR, LECT2, RPS6KA1, C6, JUND, TIMD4, IGFBP3, CCL8, CCT5, GFER, SIGLEC6, PLG, PLXNA4, SWAP70, HAVCR1, POLI, PDCD6IP, SEMA6B, ICAM1, ALDH1A1, MOB1A, CFHR3, GPNMB, KLK12, LRIG3, PKLR, IDI2, PROS1, PRSS22, CPZ, CCS, SELENOW, FOLR3, TIGIT, DNAJB4, NETO1, UAP1, B4GALT1, MYORG, SERPINA12, NTN4, PPA1, MRC1, POGLUT1, ADAM22, PXDN, CAT, APP, CST2, CACNA2D3, MMAB, B3GLCT, ZG16B, LYPLAL1, SORD, ZYX, PGM2, ITIH4, DSCAM, SAT2, ADGRE2, HPGDS, APRT, MMP10, CADM1, TRIL, MAPK13, DNAJC17, SH3GLB2, TPM4, RAB21, TESC, NAPG, GLTPD2, SDCBP, FCN1, CD244, IL18RAP, C9, CHRD, GMFG, HJV, PARK7, PDE4A, REG3G, FCN2, TXNDC5, ESAM, KDR, HSPB1, ADIPOQ, CHGB, PDGFRL, PTGDS, BPNT2, CCL15, INHBC, CD14, POGLUT3, TMEM132C, CKMT1A, HTRA1, SFTPD, PRCP, PPT1, ECI2, ADGRG1, LBP, ENDOU, PYGL, IL22, PCOLCE, EPHA1, MCF2L, MAP1LC3A, SPARC, SERPINB4, PIANP, NPTXR, CFL2, CHL1, TWSG1, CCL14, MGAT1, C1QTNF9, PRG2, COL18A1, MYOC, NAGLU, SIGLEC1, GNPDA1, ADH1C, SPINK7, ESS2, C1QTNF5, PRSS57, AKR7A2, LCN2, CELA2A, APCS, ST8SIA6, TNFSF13B, ROR1, LYZ, WWOX, EDIL3, GSTT1, C5, APMAP, TGFBR3, CD274, KLK7, GREM2, CRYBB1, HEXB, OLFM1, ESM1, RAB22A, PPIE, NDST1, UGP2, LRRC32, SBDS, IL2RA, CILP2, FLII, TLE5, ARSK, NQO1, ADGRF5, PLXND1, BPI, NOG, SAA1, IGFBP5, PSAP, CHST15, BCHE, PCOLCE2, FCGR2A, NUDT9, TSSC4, SERPINA10, FAIM, GLB1, GFRA1, GALNT16, TEPSIN, DNAJB1, GUK1, CNN1, CYB5R2, PDXK, VWA1, CCL16, LILRA5, VIT, PFKM, IFNGR1, CCL17, SEMA3G, GSTZ1, FSTL4, ACAA1, COL15A1, LRIG1, FASN, CDH17, SEPSECS, KIRREL2, CACYBP, HADH, IL36R, PNKP, MTRF1L, AZGP1, OVCA2, C1QTNF3, CALCB, UNC45A, ANGPTL1, GOLM1, VAV1, IL5RA, BRSK2, RFESD, PNLIPRP2, ECM1, ATP1B2, COLEC11, SF3B4, ARL3, FAP, F10, NAGK, PF4, PTP4A2, TMEM132A, EIF1AD, AGRN, CCDC126, THBS3, DCXR, STAT3, ST3GAL6, SAR1A, PSG4, GMPR2, NUDCD3, VEGFC, PRKCSH, SPHK1, PI3, HP, TFF1, PCSK2, PMEL, POLM, VPS26A, AOC1, BTNL8, PAICS, TINAGL1, CEACAM8, ANXA5, CPB1, VWF, PSG9, NAXE, YWHAB, GPC1, REG3A, IL17B, NID1, HAPLN4, RMDN1, RALB, NUDT2, PPIH, CEL, CXCL10, ELANE, CHST4, C7, RRM2B, PDIA5, FUT5, SPINK1, FKBP1B, HGD, SCUBE1, MANSC1, UBLCP1, CNTN1, ASGR1, SERPING1, P4HB, OBP2B, ISLR2, ANTXR2, REG4, WIF1, PAM, PET117, PRKCA, BPNT1, GP1BA, FSTL3, MAPK9, ACADVL, SH3BP2, RARRES2, PTN, MAPRE2, OMG, SPARCL1, RGS18, AP1G2, TFF2, CR2, AK1, CCN4, DARS2, STX8, LCN1, CCL22, CDH5, PROK2, TSTD1, ANXA11, TIMP2, CTSO, ADPRS, SUMO3, CD46, CRISPLD2, QPCT, TPSB2, IGDCC4, HDHD3, TPSAB1, ISOC1, EVL, RNASE1, LDHB, CFHR5, SEMA3C, STAMBP, CNP, MDGA1, IL20RA, VTA1, SIRPG, SERPINF1, CXCL11, FGFR1, EPHB4, MANSC4, SPON2, IL12RB1, DDOST, COL3A1, APOL1, TREML1, POMC, FAM3D, EPHA2, GSN, ART3, NCAN, NEGR1, NMRAL1, SPINT1, NPPA, PLAAT2, PSG5, PSME1, DEFA5, HSPG2, MANEA, SPP1, PDLIM4, PTGR3, GZMM, TCN1, LYPD3, CFH, RGMA, LRRTM4, TLR2, IGFBP4, MCEE, ST3GAL1, CA8, NMRK1, HMOX1, NPDC1, FAM171B, FLRT2, ART4, EPO, THPO, CA3, TXNDC15, SEMA6A, CMBL

Column: ACEL-23-e14171-s002.xlsx-eTable_4-Unnamed_9
Genes (1531): ADH7, PIP, CD274, LILRA4, TIE1, C3, CD300C, SERPINB13, PRKCA, REG4, ADAMTS5, BMPER, PTPN9, SFTPD, PNKP, IL6R, IFNGR2, NLGN1, QSOX2, TGFBI, CR1, ASRGL1, TFF1, CST1, CARD9, GLIPR2, GMPR2, CNTN2, SEMA5A, RTP4, HSD17B14, IL12RB1, TNFSF12, GM2A, GSTM1, KLK3, NDST1, IL6ST, MBL2, PRPSAP1, MANF, OTC, PDGFRA, GSTM3, HINT1, GSTM4, SLITRK6, NMRK1, MFAP4, KYNU, COL2A1, MMAB, APCS, CXCL11, CNTN5, IL10RB, MICB, TRIM3, IL16, PACSIN3, PDCD5, AKR1B1, HRG, STX7, ATF6B, COLEC10, MAGI2, EBI3, CKMT2, TNFSF14, SDSL, PRMT3, SERPINB5, NPPB, PXDN, PF4, AKR1C4, IGFBP1, ISOC1, FSTL3, IL1R2, NPTX1, AARS1, SNX8, F5, LIPN, MST1, IRAG1, SERPINB1, CCL11, PDCD1LG2, SNCA, DSC2, NTN1, CA5B, HOMER2, MMP16, CD8A, TNFAIP8, MMP1, ADH4, CA10, VEGFA, TCEA2, HDGF, FGR, ALKBH3, B4GALT6, CCL15, ITIH3, XG, MATN2, MFNG, PHEX, PRSS3, MUC16, ACAA1, MPPED2, ELMO1, LANCL1, IGF2R, SOD3, HNRNPAB, SORD, FSTL1, RFK, HMG20B, FSTL4, CHMP2B, UST, ASAH2, CYB5A, SERPINA9, TXNL4B, GCDH, RSPO1, SERPINF1, SEMA3C, ADAM22, NEGR1, NT5C, IGBP1, DDT, DPT, CR2, CRP, HK2, HPSE, ALOX15B, SYK, CD59, NTRK3, CBR1, FER, CHL1, REG1A, GBP2, ADA2, CCL14, TBCB, TIMD4, TPSAB1, PDCD6IP, GCLM, BTN3A3, RGS18, CRELD1, MTIF3, NQO2, IGLL1, SRGN, FGFR3, AFM, EFNA5, CD55, CBLN4, PLA2G12B, FCN3, LY75, MANBA, APOA4, PRDX3, LHB, ESM1, GPC5, PLXDC2, PTGDS, ARB2A, PTN, STAT3, NELL1, FGG, DNPH1, DNAJC27, RPS6KA1, HSPA1A, SRI, CRIPTO, CSGALNACT2, FCRLB, NCAM2, PARVA, MMP19, AMBP, CCS, FUT8, ERBB3, C1S, LPO, GSTZ1, ZG16B, NHEJ1, CHST15, TK2, STAMBPL1, CBR3, UBE2C, CCL17, APOBEC3G, PTGFRN, PLXND1, NUDT1, SELENOW, RSPO3, TMEM132D, EPHA2, FCGR3A, PILRA, ACE, AKR1C3, ARSB, GUCA2B, KIR2DL3, PCOLCE, TMEM132C, CXCL1, DKK1, MMP10, LEFTY2, ARG2, ANXA5, AGER, AIF1L, PNLIPRP1, RET, SH3GLB2, MASP1, SELE, SDCBP2, HABP4, GAA, SWAP70, PF4V1, DNAJC30, ENPP5, GREM1, ACY1, FJX1, IL5RA, GC, RRAS2, PDGFC, ARHGAP45, TP53I3, ESD, LRP12, ST3GAL6, KLRB1, BPIFB1, DCTPP1, IDI2, LILRA2, PLOD2, LRIG3, ADIPOQ, FGF2, KLK11, DUSP28, CLSTN2, UROD, SERPINA3, OMG, CXCL6, CTSB, PLEK, SPINT2, ANGPTL1, RGMA, CYB5D2, RTN4IP1, IVD, GNLY, NAGPA, SULT1C2, ISG15, TAX1BP3, IL12B, IDI1, MXRA7, TEPSIN, FKBP1B, VWA2, F11, GLRX, FOLR3, SERPINA5, SARS2, SNPH, SIRT3, CSF2RA, CD300A, FABP2, VARS1, GCA, KCNAB2, ASMTL, ALDH3B1, CHST9, LGALS8, KIR2DL4, PGP, NT5E, TFRC, SPON1, CTRB1, MPL, OGN, RNPEP, APOC1, SERPINE1, HEBP1, UGDH, GAS6, QPCT, COL6A1, COLEC11, MMP12, TREM2, ALDH3A1, POGLUT3, ACP6, SF3B4, RNASE1, SAA4, SLAMF7, ADGRG1, PECR, UNC5C, HS6ST1, EVA1C, IDUA, IL22RA2, REN, GPD1, KLK14, IL9, CD209, SPP1, CLSTN1, BIN1, BCAM, GFRAL, SERPINA10, PTPRU, SGK3, NTM, C4BPA, HSPG2, THSD1, DPP7, SIGLEC9, PGM2, GGH, MAPK12, MTHFD1, LRRTM4, LGMN, PLA2G7, ALDH6A1, HP, AZGP1, NAAA, ATRN, ANTXR2, PSG5, PSAP, LDHC, FBP1, APOC3, TPST1, S100A16, ENPP7, CPXM1, PSG4, YWHAB, XXYLT1, MATN3, PDLIM4, HEXIM1, MIA, TMEM132A, CRAT, LILRB3, MCEE, TAPBP, CD177, LRP4, RSPO4, HDHD3, HS3ST3B1, OBP2B, COL18A1, PMEL, UGT1A6, CRISPLD2, CTSD, ITIH1, MYDGF, CCL7, ACADM, VSIR, PC, AKR7A3, MGP, SAA2, IMPA1, FAM3B, ARSA, CDNF, DECR2, MAN1C1, PLAT, TNR, CNRIP1, CST5, NME4, DAPK2, PTGES2, CDKN1B, MANSC4, PTGR3, ITIH4, RARRES2, PPFIA1, PRSS8, NOG, PDCD6, DLL1, APLP2, MMP7, SPINK4, AGRP, RAB1A, VWF, IL27RA, UBE2F, AOC1, GRHPR, SPINT1, TESC, DAPP1, SDF2L1, MVD, RMDN1, SECTM1, TGFBR3, ANXA4, CFHR4, AHSG, CST2, DPEP2, CHST4, CST4, CXCL5, DSG2, HAVCR1, ANGPTL3, NAPG, LEPR, FRZB, PGLS, GLCE, IL11RA, NCAN, LILRB5, NUDT12, SFRP4, GZMM, PKP2, IBSP, ADH6, MYOC, HEXIM2, GBP1, CTSO, PKDCC, ICOSLG, SMPDL3A, NUDCD3, MAPK13, PARK7, CHAD, CRYBB1, KLKB1, ROBO2, CD58, SCARF2, ART3, NID2, C8G, LGALS3BP, SVEP1, SPHK2, LRP8, EGLN1, CRHBP, C9, FCGR2B, WARS1, ENTPD5, CA1, LYN, DCTD, IL1R1, EPHA1, PSMB1, BPHL, ACADVL, ADH1A, DCXR, CHST12, B3GNT2, SEMA4A, SIGLEC5, BDH2, KLC1, ETFA, SELL, HADH, PSMD9, METTL24, HSF1, APCDD1, CTRB2, PLAU, SHMT1, GHR, POGLUT1, PLXNB3, PTGR1, LYPLAL1, SERPINA4, TFF3, SERPING1, PDHX, RAB6B, KLK7, FIS1, MYO6, IL18RAP, KLK13, SEMA3E, CLEC11A, ITGA2, PDE3A, LCN1, TAC1, POR, EPHA10, HIBCH, ANXA2, LGALS3, GSTP1, PDK1, SERPINF2, FTCD, SEPSECS, EPHB6, CRADD, LRPAP1, LGR4, MYZAP, DEFB1, PCOLCE2, MAPK9, PRKCSH, FCRL3, IFNLR1, CTSS, IFIT3, MAP2K1, FAM151A, IL1RAP, HPCAL1, CFD, ANG, CCL22, NAGK, TNFRSF6B, MGAT2, ACOT8, PDIA5, OLFML3, CAMK2D, RAB31, BOLA3, GSTT2B, SYTL4, NT5DC3, TMEM106B, NPTX2, SULT1A3, KLB, PTHLH, DNER, APOM, MMP8, POFUT3, NAE1, LILRB2, RBM17, PRCP, UBLCP1, FKBP7, SH3BGRL2, TREML2, TMEM132B, RBP7, FAM162A, HDHD2, EDA, ACOT13, WIF1, GSTA1, HSP90B1, HBZ, PKLR, VWA1, CAT, MXRA8, MLYCD, FBLN5, GALNT16, GPNMB, SLPI, POFUT1, CLEC4C, QPCTL, C1QL1, CX3CL1, SHBG, SBDS, ABL2, UROS, IL7R, SLITRK3, ALDOC, PDGFD, S100A12, FAS, GLYAT, IL18R1, GXYLT1, CHIT1, GZMB, FABP1, CA3, ARHGAP25, SIGLEC1, ATOX1, CNTFR, CCDC126, CADM1, C1QTNF9, VPS26A, CST7, WFIKKN1, CXCL16, CHST11, FETUB, IGFBP3, MAPK3, DNAJB6, BID, KLK12, CFHR1, FMOD, SMAP1, ENPP6, ALDH1A1, C6, CLEC3B, CYB5R2, PDXK, COMT, CD200R1, SELP, NLGN4X, FBP2, TXNDC15, PCBD1, SFRP1, GRN, APOL1, CCL8, CCDC80, NMB, NPL, APMAP, LGALS2, LEAP2, EIF1AD, RETN, UNC5D, ATXN3, FGFBP3, CCL5, HAPLN4, MAN1A2, PDGFRB, NPTXR, PLD3, CD109, CPB1, DNAJB14, RARRES1, PROK2, LSAMP, PCSK2, OLA1, GPC6, CCN4, CALCOCO2, PATE4, PCSK1, DNAJC17, LILRA6, OLFM3, EPHB2, ENPEP, CHCHD10, B4GALT2, KDR, APOB, NQO1, RBP1, THG1L, AMIGO2, ENGASE, EPB41, DLK2, CFH, KPNA6, F7, VWC2, ISCU, CD33, THBS4, CEMIP2, A2M, TNFRSF1B, NCAM1, IL33R, PLTP, DARS2, REG3A, NISCH, CPM, ANXA11, TLR3, ITPA, IGFLR1, STARD5, DHX58, DNAJB12, PLXNC1, MAX, TNC, KL, CLEC1B, CDH5, IL1RN, CDON, ANKRD27, GLRX2, FLT4, FGFR1, TMEM106A, LYPD3, GPCPD1, CRNN, CD5L, CLPS, FLII, GSTT1, QDPR, ESAM, BET1L, SIGLEC7, B4GALT1, ESS2, OLFM1, CCL16, TMEM9, CHRDL2, GLRX3, FAIM, HAGH, MZB1, C5, ENTPD6, FAM234B, ANXA1, ADSS1, CREB3L4, RBP5, ADAMTSL2, MANSC1, GLTPD2, CFHR5, PMVK, GP6, C2, RNASE3, HSD17B7, SCUBE1, NUDT5, GABARAPL2, PCNP, C1RL, MAPRE2, CHMP3, TXNDC5, MINPP1, ABLIM3, LRP11, F2, ERO1B, ASGR1, IGFALS, DNAJB4, AKR1A1, CRYZ, HGD, CNN1, IRF3, ADGRF5, BPNT2, GDF15, GPX7, NT5C3B, EFEMP1, VAMP7, COL10A1, TIMP4, EPHB1, AMY2B, BDNF, ACADSB, ALPG, IDE, GGPS1, SEMA3G, SRL, PNP, GP5, CALCB, GRAMD1C, ICAM4, CNTNAP2, IFNAR1, RIGI, COL15A1, IL17RA, COL6A2, NAP1L4, CFHR2, ERAP2, DBNL, INPP5B, CNTN1, IRAK4, RRM2B, B3GALT6, DLD, CD36, TIMP3, NT5M, FAM20A, KNG1, CCM2, UCMA, PPA1, IDH1, ELANE, FAM3D, SV2A, CHRDL1, ICAM1, SPOCK2, PDGFRL, NLGN2, MLN, TTL, PGLYRP3, PRSS22, CLN5, C1QTNF3, PZP, LBP, ADAMTS13, HHIP, TNFSF8, PTPRJ, ENTPD1, FKBP4, B3GAT3, SIGLEC6, LILRA3, CD68, EDAR, SNUPN, LRRC4C, SPINT3, CD7, MTHFSD, MTPAP, GRPEL1, CPNE1, CACYBP, PLAUR, MFAP2, PNLIPRP2, SH3BGRL3, TRDMT1, SPINK7, FCGR3B, CD200, ADM2, HEXB, SRA1, DLK1, ACBD7, ADAM23, MCF2L, COL9A1, PCSK7, CERT1, CD72, PIANP, RHOC, F10, FASN, FUT3, REG3G, ADAMTSL1, PCSK1N, CCN5, MTHFS, NTN4, SERPINE2, LILRA5, ACYP2, ECH1, FCN1, RNASET2, NDRG3, THBS2, PDE4A, ULK3, PRSS57, ST3GAL1, TEK, AP1G2, C1QC, FAHD1, WFDC1, PMM1, GUK1, BCHE, PI3, MPO, AGRN, MYBPC1, IL3RA, PIR, C1GALT1C1, FAH, TNFRSF19, KLK10, RIDA, SCARA5, NOTUM, POSTN, GNPTG, TWSG1, BCAN, NRP1, PGLYRP2, LARGE1, HJV, SEMA4D, WWOX, CFI, TMEM190, LUM, BTNL9, CAMKK1, TCN2, C1QTNF5, CXCL9, TEC, DDX19A, FCMR, SCG3, UPP1, SCO2, ECM1, GP1BA, TF, OAF, CSF2RB, PREP, CRABP2, CACNA2D3, CTSZ, DPY30, ALAD, GNMT, COCH, CRTAC1, SIAE, HTATIP2, OVCA2, GLO1, ALDOB, PLG, APOL3, NANS, FBLN1, S100A14, VEGFC, EGFR, CFB, B4GALT7, MSR1, PDLIM1, BOC, PLXNA1, SPON2, MAN2B2, PCDH9, NAXE, CXCL12, FCRL4, IGSF8, ASF1A, PSG3, KRT5, ART4, MDK, LGALSL, PDE5A, HSPB1, CBL, PPIE, FCER2, LAMC2, ROR2, CDH17, PPP1R14A, DCLK1, AP2A2, SNAP29, CSF1R, TLE5, CBLN1, ACAT1, PLA2G2A, PFKM, XCL2, TFF2, GFRA2, COLGALT1, LY9, COLEC12, POMGNT2, CRLF1, NUDT9, USP8, RNASE6, DDC, SLITRK4, CST6, HGF, ISLR2, A1BG, DNAJC10, UXS1, SEMA6B, PRSS27, PTK7, GNRH2, EVL, PEAR1, PLEKHA7, DARS1, DPEP1, SNX1, SH2D1A, HTN3, TSTD1, MYORG, CREG1, PLCG2, DSCAM, CNTN4, CASS4, NT5C3A, NRXN3, CHGA, SERPINA7, TGM3, HS6ST3, LRRC15, RALB, GSTO1, CCL18, GPC1, GSN, NFU1, CMBL, SCARF1, EFNB1, MRC2, PLA2R1, PALM, PSAPL1, NAGLU, PLCG1, C7, H6PD, STAT6, ARRB1, CABLES2, MMP13, CETN3, DTD2, APOE, TSG101, ACAT2, BRSK2, NFKB1, SAR1A, SPINK5, AGT, MGAT4C, EGFLAM, GKN2, LINGO1, STIM1, NMRAL1, S100A2, CPOX, CNPY3, PSAT1, EPHA4, ASL, CRTAM, DEF6, GUSB, FH, TREM1, LDLRAP1, PRSS2, ENG, NUCB1, FLRT2, FGL1, KYAT3, CHI3L1, FAM171B, HMOX1, BCAT2, LTF, ERN1, ASIP, TNFAIP3, CCL21, COMP, PPIC, CLIC5, VNN2, TMEFF1, RECQL, ENSA, SPINK2, DDX19B, GOLM1, ICAM5, CTSE, BTC, INHBC, DTYMK, PCYOX1, HGFAC, SERPINA1, FCGR2A, DKKL1, SELPLG, NFASC, ERAP1, RAB22A, AIF1, SFTPB, SPINK6, SCGB3A1, ENO3, ENPP2, RGMB, INHBB, IL17RD, SMOC1, ROR1, ALPP, PENK, UGT1A1, CNP, B3GLCT, SMOC2, IL15RA, PRG3, PGM1, PSMB4, NTNG1, POLI, SERPINB8, ADH5, CTSV, SIRPA, CPB2, SAT2, FUT5, APOF, CYTL1, LAP3, PLXNA4, PYGL, MANEA, LAG3, DKK3, PPID, PROC, XRCC4, SYT11, TGM2, TES, GCKR, EREG, CROT, FHIT, CPQ, PIP4K2A, LCP1, ARFIP1, TAGLN2, PSG9, ARSK, KREMEN1, CELA2A, IL36R, ECI1, NID1, VEGFD, CA11, SIGLEC14, KLK8, BPI, CRISP2, MTRF1L, PTPN7, SH3BP2, ACVRL1, EGFL6, LECT2, FCRL6, HAPLN1, YEATS4, RAP1GDS1, GMPR, POLM, SCIN, HSD17B10, APP, PLXNB2, TPST2, PEBP1, PIGR, C1R, HAVCR2, BST1, APOH, TNFRSF11B, EGF, IGFBP7, NUDT2, MTMR6, FCN2, DLG3, CD40LG, ENDOU, ACP1, ACP5, ANGPT2, REG1B, MATN4, MFGE8, TNFRSF17, SPINK1, USP15, SPHK1, EFS, CEL, BCL10, FAP, RPE, CD163, NDE1, EHBP1, SPATA20, SCUBE3, GFRA1, GZMK, EPHA5, PDK2, CD14, TNFRSF21, FN1, NIT2, VIT, PRXL2A, LIFR, TAGLN, FOLH1, GSS, SPARCL1, CLMP, CD48, CNDP1, CPN2, CA13, HPGDS, C1orf198, APOA5, LYZ, LDHA, GLA, COL11A2, GATM, CDCP1, ASPN, EMILIN3, WFIKKN2, SLITRK5, PGLYRP1, CTSF, MRC1, SDF2, TCN1, NT5C2, OXT, COL6A3, SLAMF6, DNAJB11, PMM2, PPCS, ATP1B2, S100A7, DEFA5, TIRAP, OSMR, CRYGD, CSRP1, SERPINA11, FCRL1, A2ML1, RNASE2, FAM20B, NPNT, SIGLEC12, TAPBPL, CLEC12A, HYAL1, HLA-DQA2, REXO2, ITPKA, PAM, CPA4, PCSK9, MTFR1, NCR1, CD46, MTHFD2, CST3, ITLN1, IHH, CCL23, CPZ, CCL25, ABO, DTD1, AGFG1, GNPNAT1, PRDX1, TNFAIP6, SEZ6L, AGAP2, TCL1A, MGAT4B, LRRTM1, F13B, LIMA1, SERPINH1, LYVE1, ABHD10, UNC5B, RTN4R, CCL3, RPIA, NEO1, TPP1, CCNH, ADGRE2, PLEKHA1, TNXB, TYRO3, CDHR5, PPIL1, ALCAM, INSL5, LRIG1, IL17B, BTNL8, CFL2, NADK, NPW, CAPG, LCT, ACAN, GNPDA1, NCR3, AMY2A, ITIH5, CHKB, F9, MSMB, PHPT1, ECI2, MMP9, CCDC134, ITIH2, ZFAND1, FLRT3, LGALS4, MAPKAPK2, ASPH, A4GALT, SMPD1, PPT1, MET, MX1, IGDCC4, B3GNT8, IL2RB, ARPC1B, PRTN3, HSPA1L, UNC45A, VIM, CA6, SERPINA12, RBP4, BOLA1, ROBO1, TFPI, RAB2B, NOTCH1, LMAN2L, IL13RA1, NSF, MAD1L1, BTD, ARL3, UBASH3B, MDGA1, TBCE, PROS1, CTSH, ARHGEF25, FAM177A1, ALDH2, OLFM2, SULT2A1, MCL1, SIRPB1, GSR, TLR1, PIN4, ADI1, AKR7A2, SIRPG, FOXJ2, KIAA2013, NEK7, LGALS9, HTRA1, SAA1, DBI, PSG7, CA8, ENO2, STC1, LILRB1, GDI2, CASP3, GLUL, RNASE4, PRPSAP2, LMAN2, KIAA1549L, SPOCK3

Column: ACEL-23-e14171-s002.xlsx-eTable_5-eTable_5_CIS-pQTLs_Identified_within_the_Meta_Cohort
Genes (726): FUT3, FETUB, RNASE3, SPINK6, PDIA5, DEFB104A, NAGK, TIE1, XXYLT1, IL1R2, SPON1, TEK, LY9, CCL8, CFI, GNLY, PTHLH, CCNH, NQO2, FN1, WFIKKN1, CLEC11A, CPNE1, NCAM2, ST3GAL6, PSAP, APOF, PSMB1, CRELD1, CFHR4, VEGFA, IGFBP7, IGFLR1, IL7R, MTRF1L, THBS2, SWAP70, CRYZ, DPP7, IGDCC4, C1RL, CACNA2D3, FUT8, FCN1, UNC5C, HSP90B1, KLK10, DLK1, SEMA4C, C1QTNF5, CST1, LILRA6, SPINT2, CFHR5, CCDC126, TYMP, LEPR, SEMA5A, ERAP1, NAAA, LGALS3, SCARF2, EBI3, POGLUT1, MAPK13, CA10, IFNAR1, RARRES2, PIP, GSTP1, HDHD2, PTGFRN, PF4V1, OSCAR, METTL24, CST7, SELPLG, DUT, PTGDS, CCL4, POMGNT2, CCL16, WFDC5, PLXNC1, CTRB1, C1orf56, MSMB, PTPRU, GFRAL, FTCD, FLRT2, LILRA4, IL1R1, AKR1C1, DPEP1, SEMA3E, FBLN1, UNC5D, FKBP7, MANSC1, PLAUR, CCN5, IL18R1, DKK3, ALPG, MFAP2, ADH5, LRPAP1, AGT, PEBP1, GP5, C1QL1, ANGPTL1, CXCL6, HSD17B14, CXCL10, PCSK1, IGFBP5, CRLF1, ISLR2, GPC5, EMILIN3, SIGLEC14, CNTN5, ISG15, TIMP3, PLAT, GPNMB, PRXL2A, AOC1, CNP, CCL18, GP6, LYVE1, FLT4, CST4, NTN4, DSC2, SRL, AMY2B, UGT1A6, NMRAL1, CTSS, ENTPD5, LRRN1, CA1, SERPINA3, SCG3, SLAMF7, LILRB1, B3GNT8, HPX, KYAT3, FGF2, CCL15, ACE, SIGLEC6, KNG1, MMP10, ICAM5, SHMT1, UROS, OXT, FCGR3B, IL1RN, SLITRK3, MFGE8, CCL27, CCL3L1, BTD, CTSF, IL7, IL27RA, CD14, BOC, MMP1, PAM, WFIKKN2, SERPINA11, PDGFD, COL15A1, ALCAM, MGP, NUDT12, INPP5B, IDO1, GHR, PCDH9, EFEMP1, CREG1, CXCL11, CA3, WARS1, CCL25, C1QTNF3, NCAM1, FAM171B, CRISP2, CA6, PCYOX1, SIRPB1, TMEM190, KLK13, MAN1A2, ANG, GFRA2, SPOCK3, ASPN, SIGLEC9, MIA, MGAT4B, CNTN2, NPTX1, DCBLD2, CLEC3B, ESAM, CNDP1, LRRC15, LAG3, BST1, OBP2B, GP1BA, LRP8, PGLYRP2, APCS, LGALS9, SFTPB, CD55, TREML1, CAPG, UXS1, CST2, CBR1, ART4, ARHGAP1, GALP, PSAPL1, IL12B, RPN1, CFHR1, MPO, HS6ST1, PLA2R1, B3GAT3, ENPP7, ERAP2, ATP1B2, PROK2, CLN5, PLXNB2, ROR1, SELP, ESD, COL18A1, PSG3, LRIG3, CHST12, GSTA1, DKK1, B3GALT6, TNFRSF19, PRDX6, ADM, ADA2, PATE4, TMEM132D, NELL1, TAPBPL, GLCE, MATN4, MANF, ADAM22, EPHB2, ERLEC1, CLMP, FCRL1, MTHFS, TFF1, B4GALT1, SHBG, C4BPA, COCH, CST5, RFESD, ICOSLG, POFUT1, IL10RB, OLFM2, BPIFA2, TIRAP, SIRPA, SIGLEC7, GGH, EVA1C, ICAM1, RGMB, PKDCC, LEAP2, POSTN, LMAN2L, SCUBE1, NTNG1, PLG, GNMT, OAS1, TYRO3, PLAU, APOL1, ADGRE2, CBLN1, ULBP3, CD7, NCR1, GAA, IFI16, CNTNAP2, SEMA3G, SMPD1, CST6, MAN2B2, CA13, PGLYRP1, PXDN, QPCT, MAPKAPK2, GFRA1, VEGFC, TREM2, CCL14, NAGPA, CEL, AFP, ART3, IL17RB, NEGR1, PRSS22, HP, TCN1, KIAA1549L, GLRX2, RELT, JAM3, ITIH2, MANSC4, PDE5A, QDPR, THSD1, SPARCL1, VSIR, PI3, CFH, NUDT9, IL36R, DYNLL2, CCN2, POFUT3, IL23R, CNTN4, NPW, TPST2, ALPP, PCOLCE2, DPT, CLPS, GNRH2, CDH11, DSG2, SPON2, C1QC, PPT1, PPIL1, CDON, CTSC, MAN1C1, GZMM, CD300A, HGFAC, FAM3B, KLRB1, FAM151A, CPB1, SERPINF1, PDGFRB, CCL23, PZP, SPINK5, SERPINA4, VWA2, IL17RD, ARFIP1, LIPN, IL12RB2, CALCOCO2, ASPH, FCRL6, MBL2, TMEM106B, FCRL3, IL15RA, CCN4, PPIE, LANCL1, KLK7, AKR1B1, RSPO3, ADH7, FABP1, MRC2, LGMN, FMOD, C7, FCER2, LMNB1, NEO1, ALDH3A1, MANBA, APOBEC3G, TNFRSF10B, LBP, LCT, ADAM19, ENPP5, ACP5, TEPSIN, SPINK2, GDI2, NPPB, PYY, REG3G, GRN, GLTPD2, HBZ, ITIH5, H6PD, FCRL4, HPGDS, CNTN1, ACHE, NTM, B4GALT6, GALNT16, LILRA3, SIGLEC12, PLEKHA7, CD33, GKN2, S100A4, REG4, FAH, UST, CYTL1, CREB3L4, PIANP, ERO1B, APOH, SERPINF2, PIGR, APOA1, CD59, CPB2, NLGN2, SNCA, CLEC1B, HAVCR2, ENDOU, REG1A, S100A7, RNPEP, LRRC4C, RRM2B, NQO1, CD274, GSTO1, MMP9, BPNT2, RNASE4, VAV1, NRP1, CRISPLD2, MXRA7, CCL4L1, LGALS3BP, LHB, ADIPOQ, FLRT3, VIT, IL6ST, FUT5, IL16, MMP12, PREP, MMP8, TGFB1, LGALS2, AMY1A, SCARF1, FGL1, NOG, COLEC12, KLK8, RGMA, SPINK1, CLEC4C, SVEP1, IDUA, FCGR2B, CROT, RECQL, CXCL16, B4GALT2, CPM, SECTM1, CRTAC1, SFRP4, AKR7A2, CPXM1, AP1G2, APOA5, PPID, CCL5, CSF2RB, CLEC12A, ZG16B, ECM1, F10, CRP, ADAMTS13, ENTPD1, CDCP1, LECT2, POGLUT3, IL11RA, QSOX2, NPTXR, APMAP, RET, ACP6, PDLIM4, MCAM, CP, LSAMP, LPA, LILRA5, DLL1, TNFRSF11A, DEFA1, ADAM23, CSGALNACT2, TPST1, ECH1, LGALS4, SIRPG, CSF1, TMEM132A, RIDA, FGFR3, TIMP4, SPOCK2, FSTL1, PSG4, EPHA2, PNLIPRP2, LILRB5, PCSK9, CBLN4, SPATA20, C9, SPINT3, BCAN, AFM, CPQ, PRTN3, GPX7, TNFRSF6B, C3, DNAJC30, PEAR1, DNER, HPSE, F11, PRCP, PTN, CYB5D2, RNASE2, TF, SOD3, COL6A1, TIMP2, DEFB1, MGAT2, XCL1, LAMC2, CTSD, QSOX1, LRP11, PDCD5, UCMA, CLIC5, EGF, PDCD1LG2, GSTM3, BPI, CKM, CTSB, THBS4, GPC1, OLFM1, RSPO4, SHANK3, MYORG, ACP1, CASP3, NMB, OSMR, FCN2, SEMA4D, QPCTL, CST3, CD300C, PCOLCE, APOB, F13B, CHRDL2, PGM1, KDR, KIAA2013, NRP2, IFNLR1, IL18, PLA2G2A, TCN2, ST3GAL1, FAM20A, CPA4, TREML2, CDNF, PDIA3, PENK, PPA1, CD48, TGFBI, RETN, MANEA, SERPINE2, AHSG, VWC2, RNASE1, IGF2R, IL18RAP, PLXNA1, GSN, CPZ, GNPTG, CD300E, HDGF, LILRB2, UBASH3B, NTN1, FCN3, LRP12, SERPINA1, FRZB, CHIT1, FAM3D, TXNDC15, C5, TNFAIP6, CD200R1, WFDC1, ADH4, EDAR, CRHBP, CHL1, GLO1, GRAMD1C, RNASE6, SELL, CHST9, NT5C, ADAM12, IL17RA, HIBCH, TMEM132C, PTGR1, PCBD1, BTNL8, RARRES1, ARSB, ST6GALNAC6, TREM1, RBP4, SMOC1, CD5L, SEMA3C, RAB6B, NFASC, SULT2A1, NID2, RMDN1, B3GLCT, BPIFB1, MMP7, CD177, CBR3, CTSH, FGFBP3, IL5RA, CD8A, CRTAM, CNTFR, AKR1A1, ORM1, AZU1, NPNT, NTRK3, F7, IGLL1, HSPB1, PRSS57, ASIP, IL1RAP, OAF, EPHB6, CA8, RTN4R, DKK2
